Source: Rummagene, which extracts columns of genes from supplementary tables. Genes are given as human symbols even where the study used another organism, and not in the table's order.

Genes (18): BIRC3, CLEC3B, EDN1, BMP2, COXFA4L3, PCOLCE, ROR1, COL15A1, SLC2A6, TNFAIP3, IL1B, ASPN, SLC11A2, TCF7, RAB27B, EGR3, C5, CCL20
Column: ECAM2022-3374091.pdf-2-Downregulated_DEGs

Genes (19): SLC2A6, EGR3, SLC11A2, TNFAIP3, PCOLCE, CLEC3B, CCL20, EDN1, BIRC3, COXFA4L3, BMP2, RAB27B, IL1B, ASPN, CCAR2, C5, COL15A1, ROR1, TCF7
Column: ECAM2022-3374091.pdf-2-Ensembl_gene_ID

Genes (18): PCOLCE2, GLIS3, CLEC3B, OLFML2B, RAB27B, CXCL5, LIF, SYNE3, SLC7A2, PRSS23, FBLN2, SSX2IP, ZC3H12A, PLEKHA4, TREM1, PID1, STC1, MCUB
Column: ECAM2022-3374091.pdf-3-Downregulated_DEGs; ECAM2022-3374091.pdf-3-Ensembl_gene_ID

Genes (5): CXCL8, CXCL1, PTGS2, IL1B, CXCL2
Column: ECAM2022-3374091.pdf-26-HGNC; ECAM2022-3374091.pdf-26-Unnamed_1

Paper: PMC9391105
